Source: Rummagene, which extracts columns of genes from supplementary tables. Genes are given as human symbols even where the study used another organism, and not in the table's order.

Genes (15): PSMD1, RPS13, RPS15, RPS16, RPS17, RPS18, RPS19, RPS20, RPS21, RPS23, RPS24, RPS25, RPS26, RPS27, RPS5
Column: table_s1_wraf264.xlsx-Sheet1-Table_S1_Soil_sampling_site_locations_and_chemical_fertilization_for_the_agricultural_soils

Paper: PMC12746289
